Paper: PMC7581509
Gene lists read by software from the paper's tables and supplementary files (Rummagene). Names were converted to human gene symbols, whatever the organism studied; row order is not kept.

Column: 41379_2020_596_MOESM1_ESM.xlsx-trusight_cancer_v1_genes-Gene
Caption: We included **1**  Supplementary File S1
Genes (95): NSD1, SDHD, VHL, FANCF, TSC1, FANCG, BRCA2, TP53, KIT, RUNX1, SDHB, BLM, RAD51C, MSH2, CDKN1C, PTEN, RET, HRAS, SLX4, SMAD4, XPC, SMARCB1, MSH6, NF2, ATM, RHBDF2, FANCL, CHEK2, ALK, BMPR1A, PTCH1, FANCB, CDH1, BUB1B, CDK4, XPA, TMEM127, ERCC4, PRKAR1A, SDHC, NBN, DDB2, SBDS, FANCI, EXT1, CYLD, STK11, PMS2, BRCA1, FANCD2, CEBPA, MAX, PPM1D, CDKN2A, WRN, ERCC5, MET, MUTYH, PALB2, MLH1, MEN1, PMS1, FANCC, EPCAM, GPC3, FANCA, EXT2, BRIP1, SUFU, EZH2, PHOX2B, DIS3L2, CEP57, RECQL4, AIP, SDHAF2, NF1, DICER1, FANCE, ERCC3, GATA2, APC, CDC73, ERCC2, PRF1, FH, BAP1, FANCM, RAD51D, WT1, HNF1A, TSC2, FLCN, EGFR, RB1

Column: 41379_2020_596_MOESM1_ESM.xlsx-SNVindel_all-GENE
Caption: We included **1**  Supplementary File S1
Genes (37): XPC, SLX4, EZH2, FANCC, BLM, FANCI, FANCM, HNF1A, WRN, FANCD2, MET, DICER1, MC1R, BRCA1, ATM, ERCC2, FANCL, CELSR2, MSH2, BUB1B, ERCC4, APC, SMAD4, USP17L11, BRCA2, PTEN, EGFR, PRF1, CHRNA3, XPA, RECQL4, PMS2, NF2, FH, TP53, TSC1, STK11
